Source: Rummagene, which extracts columns of genes from supplementary tables. Genes are given as human symbols even where the study used another organism, and not in the table's order.

Genes (7): CASP8 CCL5 CCND1 HS6ST3 MAP3K21 NOTCH2 ZMIZ1
Column: Table_1.DOCX-0-Gene; fonc-09-01328.nxml--Gene
Caption: in signaling pathways that can regulate CCL5 levels. The SNP information is summarized in **Table S1**  Click here for additional data file

Paper: PMC6915105
